Paper: PMC11129396
Source: Rummagene, which extracts columns of genes from supplementary tables. Genes are given as human symbols even where the study used another organism, and not in the table's order.

Column: 13023_2024_Article_3149.nxml-Table_3-Protein_IDs
Genes (41): FCN3 HP SHBG PZP MMP9 FBLN1 SAA1 S100A9 F13A1 VNN1 APOE APCS CAMP APOL1 SELL APOC1 PIGR SOD3 APOC3 APOD CD5L PTGDS MASP2 LBP SAA4 MCAM CDH13 PRG4 PRDX2 ALDOB APOA2 MBL2 ADIPOQ APOC2 CRTAC1 SRGN EFEMP1 NCAM1 HBB S100A8 HRG

Column: 13023_2024_Article_3149.nxml-Table_4-Protein_IDs
Genes (21): ORM1 FCN2 ORM2 CA1 ALDOB VNN1 EFEMP1 IGF1 PZP APOA2 SOD3 TF PRDX2 CAT F13A1 HBB SAA1 FAH PIGR APOA1 MCAM

Column: 13023_2024_Article_3149.nxml-Table_5-Protein_IDs
Genes (20): SHBG PIGR TF HBB SPARCL1 FAH HBD ABI3BP SERPINA1 S100A8 CRP CDH13 IGFBP6 S100A9 ADIPOQ HP ALDOB MCAM SAA1 ADH1A

Column: 13023_2024_3149_MOESM1_ESM.xlsx-freq_func_syn_deleterious-GeneName
Genes (98): DBT CDHR2 ANKZF1 ZNF148 CUL7 ADAMTS18 ANKLE1 SGK2 SKOR2 GFI1 ADAM7 SPIRE2 NCOR2 SLC2A7 SELENOW CDK3 REXO1 KLHL1 SEMA4A DCP1A RAPGEFL1 TRAM2 PAEP BAG1 MSH2 CSMD2 UBE3B CBR4 TMEM191B SPAG8 SPON2 CGAS OGDH TMEM37 B3GALNT1 RECQL5 DNAJB7 DNHD1 NEFH NIBAN2 TASP1 SKA3 CTU2 ACACB CPS1 KRTAP9-4 HIRA NUMB ZFHX3 KRTAP10-10 ESRP1 DEPDC1 ALMS1 CDCP2 SLC25A3 GALNT8 WNT6 ZNF772 LEPR DMD NUP42 CASQ2 BCR PPRC1 ELL2 NSUN5 ACTR3C ENTR1 KCNN2 CHRNB3 NALF1 ADAP1 SPC24 FOLR3 MSH3 SLFN14 PLCH2 SIRPA RNF139 MUC19 PREPL MED15 GOLGA6L2 IGSF9 SAMD1 CEP57 METTL27 GNRH2 GFPT1 COL18A1 NPEPPS RSPH14 IST1 COPG2 KRTAP9-1 BPTF COL11A2 ARHGEF19

Column: 13023_2024_3149_MOESM2_ESM.xlsx-freq_func_syn_deleterious-GeneName
Genes (607): KRTAP20-4 WDR97 CDH11 KIF27 CARD6 SLCO3A1 XCL2 PDGFRA HAL C3orf38 ZFP37 MYO3A IGDCC4 IL1B CAPN8 IQSEC3 VARS1 MATCAP1 TRPM1 DOK5 DIAPH1 TSPEAR ZNF613 THNSL2 REV1 DNAI2 GOLGA8M FAP ZFP30 HMX3 DPYD ANXA9 ZNF699 GRIK5 SBSN CHTF18 PLCH1 SLC18A2 ZNF224 DDOST EPHA2 NOP2 IL17RB OR6S1 GOSR2 GABRB2 STX3 EVI5 GPR161 PLA2G7 ANO8 HIPK2 MYO1F AHNAK KCNQ4 C16orf89 C21orf58 DCAF13 APOB LGR5 APOBR C19orf84 DUOX2 MYCL PHIP FAM53B CYP4F2 MROH6 UROD LMF2 ABCA4 KIFAP3 CDIP1 TMEM41B UNC45B FDXR PCDHGA7 PCDH12 C2CD4B CA14 GPR153 UBXN11 HOOK1 HOXA10 ZNF646 SLCO2B1 PFKP SLC12A7 GPC1 CHRNE COL11A2 PAX4 FNDC5 ACSM2A PLEKHN1 SP1 UVSSA PLEKHF1 ROBO3 FOXF2 GALNT18 NFATC2 KCNT1 USP54 USP24 EFCAB5 NPBWR1 PLCH2 ABHD10 MORC2 THOC3 CBFA2T3 OR8B3 WRN NFX1 LIPM MICALL1 SAMD15 PRTFDC1 ORAI3 BUD13 TLE1 IL17RA TRIM43 ACACB MINDY4 SHANK1 CHD3 ARHGEF10L KCTD15 SNW1 ZBED4 MYBPC3 MYO7B CHAT CYP1B1 ZNF808 GOLGA6B DRGX TUBB1 GART TESMIN METTL17 SCFD1 OTOP3 PTPN12 AMT HMCN1 GSE1 P2RX7 LGR6 ABTB2 ATP9B PIP5K1A KRTAP5-5 EPN3 AGTPBP1 COMMD9 NUP210 QSOX1 C1orf116 PON3 RAG1 CPXM1 SLC17A1 CACNA1D PPP2R2D PRTG BAHCC1 SPAG17 SEC13 ZNF492 MYO15B SYNE2 NBPF10 PSG4 RECQL NRP1 SPG7 LTB4R2 DOCK7 ZNF513 CHCHD5 FRMPD3 KMT2D TMT1B ZDHHC22 KLHL42 RAB3GAP1 PRKACG IGFLR1 SKOR1 UFL1 TUBB6 PAMR1 DPP4 SASH1 STX2 FCN2 SLU7 SIGLEC1 ANKLE1 LHB MED12L HS3ST6 GPRC6A WBP1 TAGLN FAM47A ST13 GLB1L2 FAM151A NCKAP5 SASS6 TBCK OPTC SLA2 CMPK2 MCIDAS NBPF1 PRR12 LRBA BSN FMO2 NCOR2 BMPR1B INO80D FEZ2 NRAP GIGYF2 HLX REXO1 FAM53A WDR38 TTC6 LRRTM1 UGT2B15 CLTCL1 NPIPB3 KMT5C SCN8A PLA2G4D DNAH11 OBSL1 EML6 ATG9A LILRA5 HAO2 NIF3L1 LIG1 LACTBL1 ZNF264 TICAM1 PALM3 FREM2 GAL IFFO2 ROBO4 ZNF335 PSAP AHNAK2 IL12A FNBP1 SPRED1 HDAC10 AFDN DYSF KRTAP5-3 ZNF292 CD1A PARVB PFKFB3 C10orf120 TNRC18 CCDC138 MIA2 PFAS KRTAP4-3 TMC1 BEST1 ITLN2 MTAP PIK3R6 ATP1B4 ZMYM1 CCDC157 CASC3 QRICH2 RSPH6A CYP4F12 GPR108 RAPSN RIT2 CPXM2 GIPC1 ANKRD66 NVL MUC12 TPRA1 PROS1 CUL7 DIS3 CGNL1 NPNT PIANP MARCHF7 PBRM1 KLHL40 DSCAM GPR84 EOGT ATXN2 ADAMTS20 SPTB FASTK GPR158 MAMDC4 BTD ZNFX1 SEC31B DECR1 ZNF790 WNK4 PLXNB2 PSD3 PCK2 KCTD4 ULK2 LMO7 KCTD11 MUC3A RHBDF1 ZNF233 GCN1 TMOD1 MATN2 NAPSA RXFP2 SYNE1 SIGLECL1 ATP6V1E1 CYP2B6 L3MBTL3 GRPEL2 ZFYVE27 POLR2D PCDHGB7 EIF5B EML5 COL4A5 PDE4DIP SYTL1 STUM LDHD SLC36A1 GRIN3B DGKZ PRR36 FAM241A MEGF6 DECR2 PREB ZNF23 CYP1A1 FBXO7 TASOR2 ADAMTS15 TMEM59L FAM174B LMTK1 ANK3 OR5H15 RALGDS KRTAP10-3 AGPAT1 OR8K3 FSD1 ST6GALNAC5 OPA1 NFKBIB KRT17 SGSH MASP2 FMN1 MYO1G MAP7 TBC1D1 ZNF34 RARS2 CAVIN4 MYO18A MMP11 BCKDK ACAN USP4 MSH3 IL3 MDGA1 ADGRE3 ASXL3 OSR2 DYNC2H1 MYH1 TKT PCSK1 STX19 GRIK1 PHYKPL MAN1B1 UTP6 B3GALT2 KRTAP1-3 PRELID2 CATSPER2 KCNH4 SDK2 MBTPS1 PRKDC TAS1R3 ASXL2 HEATR9 NEU4 DBR1 PTPRE ECE1 RASSF6 SLC27A4 TPSG1 PICALM CLUH GIPR ATG2B PLEKHG3 DAAM2 AQP12B ZZEF1 TTLL7 CTPS2 PPP1R13L MCM2 NEB SERPINB1 AKT1S1 EPCAM MAP7D1 GPALPP1 TRIM50 ABHD14A SAMD1 ZNF556 DNAH5 FRMD1 PLA2G2D CENPT ANAPC1 TTN OR13A1 PLXNA1 ZNF286A CDX4 TAF1B CEMIP2 FAR2 TG RPN2 PREX1 EPS8 C6orf132 USP25 ARHGAP39 CASR TMEM141 TMEM158 LRTM3 ERN2 TCN2 ICOSLG HHIP CARS1 SREBF1 UTP20 MICAL3 PTGS1 TNC SDR16C5 ABCC11 TEP1 SLC25A21 MYCBP2 SEC22B MKI67 HEXB WDR36 PIK3IP1 DGKK TAS2R60 MLXIP FASN CNKSR3 STXBP3 TRIP6 SH2D3A SHKBP1 MDN1 IFIH1 SELENOO SLC6A9 NPIPB5 METRN C2CD5 CAND2 GJB5 CCDC33 POFUT2 CASP5 PPM1N ALDH1A2 ZBED11 STRAP MRTFA SEZ6L MAST4 SIPA1L2 EFCAB14 THSD7A SNX29 COL16A1 SRRM2 EEF2 SIDT1 NFATC1 FOXA2 PNPLA5 EVPL GRIK3 ELMO3 PPBP KRT83 NUP133 SNTB1 TMEM117 MUC6 PRKCI NPRL3 SLC66A2 RHPN2 NSUN7 KCNH6 PUS7 EGFR CNOT10 SLC25A18 CRACDL MRPS9 HYDIN RALB GBP6 HOXD1 ASMT TASOR SART1 KAT8 PIEZO1 MTMR11 HIP1R SETX IGSF3 IFRD2 ASB4 ATAD3A SLC7A8 METTL24 BLTP1 TTF1 CDC20B GOLGA6L10 MYH7B ANKRD9 PRMT9 BARHL2 TTLL3 MYH7 THAP11 ODF4 PMM1 SLX4 GSX1 TRMT1L MICALL2 NFE2L3 DDX60L TRAPPC9 POU2AF2 SLC41A1 CEP164 CALD1 ZNF496 ZRANB3 ADAM7 DOCK5 WDR72 GDAP2 HIVEP3 ZNF189 ALOX15B SLC5A5 PRB2

Column: 13023_2024_3149_MOESM3_ESM.xlsx-Sheet1-Gene
Genes (11): KCNQ4 TASP1 GPR161 WDR36 SOD3 PLG BPTF LEPR LRBA PRKDC UNC45B
